Source: Rummagene, which extracts columns of genes from supplementary tables. Genes are given as human symbols even where the study used another organism, and not in the table's order.

Genes (14): ANXA5, CACNG2, CD300E, DNAJB2, DNAJC5, EEIG2, FGF10, GAB4, GPR160, GPR63, KRAS, KRT83, PDC, PEX5L
Column: pone.0296029.s013.xlsx-RTK_Mutation-Unnamed_11

Genes (30): ACSL4, ARHGAP45, ATF4, ATP6V0A2, BCL2, CITED2, COG7, CPD, CPSF6, DBI, DENND4A, DUOXA1, EBF1, EP300, FAR1, GCLC, GOLGA7, IPPK, JMY, MBNL1, MDM2, MDM4, MECR, MEF2C, NMNAT1, NPRL2, PIM2, PPCDC, SPI1, ZEB2
Column: pone.0296029.s013.xlsx-P53_CRISPR-Unnamed_1

Genes (12): AVPR1A, BNIP2, CCDC77, CD151, DKC1, DOCK5, EIF2S3, EPCAM, EXTL3, KLF5, PLD4, TUBB4B
Column: pone.0296029.s013.xlsx-P53_CRISPR-Unnamed_10

Genes (10): BIN2, BRICD5, CYP3A5, DPY19L3, ERMP1, FAM185A, GPN3, HORMAD2, SPATA25, TMEM87B
Column: pone.0296029.s013.xlsx-P53_Mutation-Unnamed_1

Genes (11): ACTL7A, BCL2L1, BEND6, C1GALT1C1, IGFBP5, IMMP1L, QTMAN, TBC1D3, TP53, VSTM1, ZFP3
Column: pone.0296029.s013.xlsx-P53_Mutation-Unnamed_11

Genes (33): ABL1, ACIN1, ACSL4, ACTR10, ADSS1, AK2, ALAD, ALAS1, ALG3, ALG9, CBFB, CCND2, CEP57, EP300, FAR1, IPMK, IRF4, LIPT1, MCL1, MICU1, NAMPT, NFKB1, NMNAT1, NPRL2, PDXK, PFAS, PPCDC, SLC20A1, SMARCD1, TBCA, TPK1, TSC1, UROS
Column: pone.0296029.s013.xlsx-ABL_CRISPR-Unnamed_1

Genes (16): ACOT12, ADAM30, ADGRG3, ADPRH, AEBP1, AGAP9, AIFM2, AKR7A3, ALKBH5, ANHX, ATXN10, HSPA13, LIN37, MYRF, TBKBP1, THEMIS2
Column: pone.0296029.s013.xlsx-ABL_CRISPR-Unnamed_10

Genes (9): AASDHPPT, ABCG2, ABT1, ACHE, ACKR2, AGBL4, DNAJC27, FAM185A, MANSC1
Column: pone.0296029.s013.xlsx-ABL_Mutation-Unnamed_1

Genes (36): A4GNT, ABHD14A, ABHD4, ACAA2, ACAD9, ACADVL, ACMSD, ACTL7B, ACY3, ADAM10, ADAM19, ADAMTS6, ADCY2, ADORA2A, ADORA3, AGBL2, AGTR2, AHSG, AIMP1, DPP8, HAUS5, LRRC40, OR6N2, P2RY10, PEX5L, PFN4, PNPLA1, PTPRA, RILP, SMPDL3B, STK38, SYT4, UGT2B15, VSTM4, ZFTRAF1, ZNF79
Column: pone.0296029.s013.xlsx-ABL_Mutation-Unnamed_10

Genes (31): ACSL4, ATP1B3, ATP6V0A2, BCL2, BIRC2, CBFB, DENND4A, EBF1, EP300, FAR1, GFI1, GPX4, IRF4, LDB1, MBNL1, MCL1, MEF2C, NMNAT1, NUBP2, PAX5, PDZD7, PIM2, POU2AF1, PPCDC, RUNX1, SPI1, THAP3, TSC1, TXNRD1, VPS54, WSB1
Column: pone.0296029.s013.xlsx-Apoptosis_CRISPR-Unnamed_1

Genes (9): ARHGEF7, DDRGK1, FERMT1, KLF5, NCKAP1, PRP4K, TEAD1, TNS3, TUBB4B
Column: pone.0296029.s013.xlsx-Apoptosis_CRISPR-Unnamed_10

Genes (17): ACTR10, ARIH2, CLTA, CPNE6, CXCR5, CYP39A1, DBX1, EVPLL, GPN3, IMP3, NIPAL2, NUDT10, NXPH2, RAB1A, SLC29A2, USPL1, ZNF385A
Column: pone.0296029.s013.xlsx-Apoptosis_Mutation-Unnamed_1

Genes (6): CXorf66, LDB1, LDHC, MCM5, PEX5L, SKIL
Column: pone.0296029.s013.xlsx-Apoptosis_Mutation-Unnamed_10

Genes (37): ACSL4, ALAS1, ARHGAP45, ATP1B3, ATP6V0A2, BCL2, CBFB, CMIP, DENND4A, DOT1L, EBF1, EP300, FAR1, GCLC, IKZF1, IRF4, IRF8, IRS1, LDB1, MBNL1, MCL1, MEF2C, MEF2D, NAMPT, NMNAT1, NPRL2, PAX5, PCGF1, PIM2, POU2AF1, PPCDC, RUNX1, SMARCD2, SPI1, TCF3, UBE2J2, WSB1
Column: pone.0296029.s013.xlsx-Chromatin_Acety_CRISPR-Unnamed_1

Genes (7): ARHGEF7, C19orf53, ILK, NCKAP1, TNS3, TUBB4B, WWTR1
Column: pone.0296029.s013.xlsx-Chromatin_Acety_CRISPR-Unnamed_10

Genes (43): ACSF2, ADORA1, C16orf89, CC2D1A, CYP4X1, DMXL2, DNAJA3, ELMO2, EPOR, EPPK1, FBXO5, FUS, GNA12, GOLGA8R, GPN3, GSC2, HOXB8, HPSE, HTRA2, ICAM4, IFNAR1, MEF2C, MFAP3L, MIER1, NYAP2, PADI3, PRCC, RABGGTB, RCSD1, RGS13, SCARA3, SCN2B, SDAD1, SIGLEC10, SLC22A16, SMAD5, SMTNL2, SNRNP200, STARD3, SYNGAP1, URGCP, VAC14, ZHX2
Column: pone.0296029.s013.xlsx-Chromatin_Acety_Mutation-Unnamed_1

Genes (30): ACSL4, AGFG1, ATP6V0A2, BCL2, CAD, CBFB, CEP55, CHKA, CHMP3, CMIP, EBF1, EP300, FAR1, GCLC, GFI1, GNG5, GSE1, IRF4, LDB1, LMO2, MCL1, MEF2C, NMNAT1, PPCDC, RUNX1, SGF29, SLC20A1, SPI1, TSC1, UMPS
Column: pone.0296029.s013.xlsx-Chromatin_Methy_CRISPR-Unnamed_1

Genes (19): AGPAT2, ARHGEF7, CRKL, EIF2S3, FERMT2, FGF11, HNF1B, ITGAV, KLF5, LEMD2, NCKAP1, PARD6B, PRP4K, PXN, RPL10, RPS4X, TSR2, TUBB4B, UBA1
Column: pone.0296029.s013.xlsx-Chromatin_Methy_CRISPR-Unnamed_10

Genes (23): AKTIP, ANKEF1, ANTKMT, C8orf58, CBFA2T3, CCDC34, CHKB, CLK1, DDX39B, FAM185A, FPGS, GALK1, GFUS, GPATCH4, GPR107, IFI30, IFNG, IFNL3, IGFBP4, IL1A, LETMD1, SLC22A16, SNRNP200
Column: pone.0296029.s013.xlsx-Chromatin_Methy_Mutation-Unnamed_1

Genes (8): ADPRM, APOA1, CD3E, ERAL1, FAM174A, GABRB2, LTV1, PRKCZ
Column: pone.0296029.s013.xlsx-Chromatin_Methy_Mutation-Unnamed_10

Genes (37): ACSL4, ARHGAP45, BCL2, CBFB, CCND3, CEP55, DENND4A, EBF1, EP300, FAR1, GCLC, GFI1, H2AC14, IRF4, IRF8, MBNL1, MCL1, MED15, MEF2C, MEF2D, MICU1, MTF1, MYB, NFKB1, NMNAT1, NPRL2, NSMCE1, PAX5, PEX7, PI4KB, PIM2, PPCDC, RUNX1, SPI1, TSC2, UBE2J2, VPS45
Column: pone.0296029.s013.xlsx-Chrommatin_Other_CRISPR-Unnamed_1

Genes (13): ACOX1, ARHGEF7, CLN3, CMTR2, FREY1, ILK, ITGAV, KLF5, NCKAP1, NDE1, OVOL2, PARD6B, TUBB4B
Column: pone.0296029.s013.xlsx-Chrommatin_Other_CRISPR-Unnamed_10

Genes (13): ALKBH8, ALX4, CASP8, CBFA2T3, CCDC43, DGCR8, DHX8, DPEP1, DRAP1, DUSP2, FAM221A, SLC22A16, SNRNP200
Column: pone.0296029.s013.xlsx-Chrommatin_Other_Mutation-Unnamed_1

Genes (20): B4GALT1, CDKN2AIP, CEACAM4, CELA1, COMMD5, CPSF3, CTHRC1, DNAH9, DRD1, GPR22, GSTM4, GYPE, LTV1, MS4A14, OR10AG1, PTPN9, SNX30, SYT2, TESC, TMEM38B
Column: pone.0296029.s013.xlsx-Chrommatin_Other_Mutation-Unnamed_10

Genes (23): ACSL4, CBFB, CMIP, EBF1, EMC3, FAM20B, FANCI, FAR1, GFI1, GPX4, MBNL1, MEF2C, MTHFD1, NMNAT1, NUBP2, PEX7, POP7, PPCDC, RUNX1, SPI1, TCF3, TXNRD1, VPS45
Column: pone.0296029.s013.xlsx-Cytoskeleton_CRISPR-Unnamed_1

Genes (19): ARHGEF7, ARRB1, ASPHD1, CASC3, CNN1, CTNNBIP1, DCTN1, GALNT6, ITPR3, JAK3, KHDC1L, KLF5, LIN7B, MADCAM1, NR4A2, OLFM4, PRP4K, TECPR2, TUBB4B
Column: pone.0296029.s013.xlsx-Cytoskeleton_CRISPR-Unnamed_10

Genes (10): ADK, ALDH1A3, AMN1, ATP6V0D2, FLACC1, IL36B, LDB1, PEX5L, PURA, RMDN1
Column: pone.0296029.s013.xlsx-Cytoskeleton_Mutation-Unnamed_11

Genes (29): ACSL4, ATP6V0A2, BCL2, BIRC2, BNIP3, CBFB, CDIN1, CEP55, CITED2, EBF1, FAR1, H2AC14, MBNL1, MCL1, MEF2C, MEF2D, MICU1, NPRL2, NSMCE1, PAX5, PEX7, RAD50, RUNX1, SPI1, SSB, THAP3, VPS45, WSB1, ZNHIT1
Column: pone.0296029.s013.xlsx-DNA_Replic_CRISPR-Unnamed_1

Genes (12): ARHGEF7, BAK1, FREY1, GTF2F1, KLF5, LEMD2, NDE1, NT5C3B, PARD6B, PRP4K, TPM4, TUBB4B
Column: pone.0296029.s013.xlsx-DNA_Replic_CRISPR-Unnamed_10

Genes (39): ACKR2, ACTL7B, C5, CBFA2T3, CHGB, CREBBP, CSPP1, CTSB, DDHD2, DHX8, DNMT1, ELL, EXT1, FAM111A, GABPB2, GRK4, GSX2, HENMT1, HTRA2, IL17C, KLHL24, LETMD1, MAFG, MAOA, MAP1S, NPEPL1, NRF1, P4HTM, PLXNA3, RCCD1, SLC4A7, SLC61A1, SOST, SPNS3, TCF7, TEKTIP1, TMPO, TRAM2, ZNF697
Column: pone.0296029.s013.xlsx-DNA_Replic_Mutation-Unnamed_1

Genes (26): CAP1, CDK8, CFL1, CWC25, DHX29, EGFR, ERBB2, ERBB3, ERCC4, FAR1, FIS1, GET1, GET3, GMPS, GRB2, HGS, INS, ITGB1, KMT2D, MCL1, MEF2C, MRE11, MYBL2, TP63, VPS26A, VPS52
Column: pone.0296029.s013.xlsx-EGFR_CRISPR-Unnamed_1

Genes (21): BRPF1, CCDC92, CDH2, DOCK7, DUSP4, ENKD1, FBXO42, FERMT2, GLIPR1L1, H3-5, HNRNPA0, ITGAV, ITGB5, JUN, KRT6A, LCN1, MAP2K1, MAPK1, MYD88, RAPH1, ZNF174
Column: pone.0296029.s013.xlsx-EGFR_CRISPR-Unnamed_10

Genes (10): CBFA2T3, CCDC137, IL17C, LY6H, METTL15, NOTCH1, RANBP10, RYR3, SALL2, SZRD1
Column: pone.0296029.s013.xlsx-EGFR_Mutation-Unnamed_1

Genes (34): AGFG1, BBS7, CCDC71, CD3E, CXorf66, DAGLB, DONSON, FMO2, FOXB1, GRPR, HERPUD2, HOMER2, IFI6, IGFBP5, IL17REL, KIAA1143, LTV1, MBIP, MED28, MPPED1, NAA60, NCAPG2, NODAL, NSUN7, OR2M4, OR4D6, POLR3G, POTEG, RDH13, RPL3L, SATB2, ZNF226, ZNF280C, ZNG1F
Column: pone.0296029.s013.xlsx-EGFR_Mutation-Unnamed_10

Genes (29): ALG1, AP3B1, ARF4, BRAF, CBFB, CCND1, CMIP, DNAJC13, DROSHA, EFR3A, GFI1, LCMT1, MAP2K1, MAPK1, MDM2, MED23, MED24, MEF2C, MICU1, NRAS, PMVK, POT1, PPP2R2A, RBSN, SHOC2, SREK1, TSC1, ZEB2, ZFP36L2
Column: pone.0296029.s013.xlsx-ERK_MAPK_CRISPR-Unnamed_1

Genes (6): CKS1B, FOXA1, GRB2, GTF2H3, RIF1, SPDEF
Column: pone.0296029.s013.xlsx-ERK_MAPK_CRISPR-Unnamed_10

Genes (27): ADORA3, ANXA11, APLP2, AVPI1, BIRC3, C1orf198, CCS, CLU, COCH, COL12A1, EMB, ILRUN, LTA4H, LTV1, MROH6, OR10V1, PRPSAP2, RFTN2, SMURF2, SULT1C4, TAS2R31, TP53, TUBB6, VPS13B, ZBTB10, ZFP36, ZIC4
Column: pone.0296029.s013.xlsx-ERK_MAPK_Mutation-Unnamed_11

Genes (32): ACSL4, ARFRP1, ARHGAP45, BIRC2, CBFB, CEP55, DENND4A, EBF1, EEFSEC, FAR1, GCLC, GFI1, HUS1, LMO2, MAGOH, MBNL1, MCL1, MDM4, MEF2C, MEF2D, MEIS1, MRE11, NPRL2, NSMCE1, PEX7, PPCDC, RAD51, RUNX1, SPI1, VPS45, WSB1, ZNHIT1
Column: pone.0296029.s013.xlsx-Genome_Integrity_CRISPR-Unnamed_1

Genes (9): ARHGAP29, ARHGEF7, BAK1, GTF2F1, ITGAV, KLF5, LEMD2, TPM4, TUBB4B
Column: pone.0296029.s013.xlsx-Genome_Integrity_CRISPR-Unnamed_10

Genes (17): ANKRD45, CBFA2T3, CSPP1, ERMP1, FBXO9, GPATCH4, GRAP2, HDAC4, HDDC3, IMP3, INTS6, LMOD3, NIT2, SLC35A3, SLC61A1, TMEM187, YTHDC2
Column: pone.0296029.s013.xlsx-Genome_Integrity_Mutation-Unnamed_1

Genes (10): API5, DACH1, FAM124A, GPR22, LCA5, OR10V1, PRDX3, SKAP2, TAT, TPD52L3
Column: pone.0296029.s013.xlsx-Genome_Integrity_Mutation-Unnamed_10

Genes (32): ACSL4, AK2, ARHGAP45, ATP13A1, ATP2B1, ATP6V0A2, BCL2L2, BTG1, CAB39, CCL17, CNPY2, CPD, DENND4B, FAR1, FURIN, HSP90B1, IGF1R, IRS1, IRS2, KBTBD2, LTAP1, MBNL1, MCL1, MEF2C, OST4, PIK3CA, PIM2, PRDM1, RAB6A, RTTN, STT3A, THAP3
Column: pone.0296029.s013.xlsx-IGF1R_CRISPR-Unnamed_1

Genes (12): ACD, ADAR, AGMAT, ALX3, ANKFY1, ARRDC1, C6orf47, CCS, GLRX5, PDK2, POLRMT, TRPS1
Column: pone.0296029.s013.xlsx-IGF1R_CRISPR-Unnamed_10

Genes (8): ABHD1, ABHD12, AGAP3, AGAP5, CBR4, DPPA5, SWSAP1, URGCP
Column: pone.0296029.s013.xlsx-IGF1R_Mutation-Unnamed_1

Genes (35): AADACL3, ABCB8, ABTB2, ACAA1, ACKR4, ACTR8, ADAM32, ADAMTS4, ADHFE1, ADORA3, AIDA, AJAP1, AKNA, ALG8, BTBD10, CDR2, CLUH, EFCAB14, EMB, ERRFI1, FBXO15, FCAMR, FGF17, KBTBD6, KRT20, LHPP, LOX, MAPKAPK2, MYCL, PRSS55, RELL2, SORT1, SOX14, TDG, ZNF302
Column: pone.0296029.s013.xlsx-IGF1R_Mutation-Unnamed_10

Genes (19): ACSL4, AP2A1, AXIN1, CAD, CBFB, EBF1, EEF1B2, FAR1, GFI1, HMGCL, MAGOH, MCL1, MEF2C, PAX5, PIK3R1, POU2AF1, RUNX1, TSC1, TSC2
Column: pone.0296029.s013.xlsx-JNK_P38_CRISPR-Unnamed_1

Genes (16): ANKFY1, ANKRD23, CASKIN1, CNN1, EIF2S3, HOXC4, KLF10, MCM8, MPV17, MSH2, MYD88, P2RX7, PAK6, PLD4, SPMAP1, TRAPPC6B
Column: pone.0296029.s013.xlsx-JNK_P38_CRISPR-Unnamed_10

Genes (33): ARID4A, CASP3, CCND3, CDC25C, DXO, EEF1G, ELL, FZD6, GNA12, H2BC12, H2BC5, ICAM4, INTS6, MAN1B1, MYB, MYL3, NIT2, PCDH8, PIM3, PLA2G2F, RBMX, RGS9BP, RHOC, RIBC2, RSPRY1, SLC35A3, SMAP1, SPMAP2, SPZ1, STXBP2, SYF2, TMEM174, TTC9B
Column: pone.0296029.s013.xlsx-JNK_P38_Mutation-Unnamed_1

Genes (29): ACSL4, AGFG1, ALAS1, ANKH, ARHGAP45, ARID4A, ATP1B3, BCL2, CBFB, DOT1L, EBF1, FAR1, GPS2, H2AC14, MCL1, MEF2C, MICU1, NMNAT1, NPRL2, OR6C6, PAX5, PEX7, PIM2, POU2AF1, PPCDC, PRDM1, RUNX1, THAP3, WDR59
Column: pone.0296029.s013.xlsx-Metabolism_CRISPR-Unnamed_1

Genes (10): C19orf53, FERMT2, ITGAV, LEMD2, NASP, NCKAP1, PRP4K, PXN, RAC1, TUBB4B
Column: pone.0296029.s013.xlsx-Metabolism_CRISPR-Unnamed_10

Genes (19): BTG3, C19orf47, CAPN15, CLN8, CLTA, CPN1, CRYGN, CTH, DCAF11, DGAT2L6, DHX58, FAM185A, FIP1L1, HEXIM1, IRF2BP2, NIT2, PLLP, TEX264, TMEM239
Column: pone.0296029.s013.xlsx-Metabolism_Mutation-Unnamed_1

Genes (41): ACSL4, AK6, ALG3, ANKH, ARHGAP45, ATP6V0A2, BCL2, BIRC2, BNIP3, CBFB, DPH5, FAR1, GCLC, GFI1, LAIR2, LDB1, LRP8, MBNL1, MCL1, MECR, MEF2C, MEF2D, MICU1, MRE11, NFKB1, NPRL2, NSMCE1, PBX2, PDZD7, PEX7, PIM2, POLG, PPA2, PPCDC, RUNX1, SLC1A2, SMARCD2, SPI1, TXNRD1, UBE2J2, WSB1
Column: pone.0296029.s013.xlsx-Mitosis_CRISPR-Unnamed_1

Genes (8): EXOC2, H3-5, HNF1B, PARD6B, PAX8, PRP4K, RBBP8, TUBB4B
Column: pone.0296029.s013.xlsx-Mitosis_CRISPR-Unnamed_10

Genes (48): ACVR1C, ADH1A, ANKRD9, B4GALNT4, B4GALT3, C4orf17, C5, CADM4, CDC42EP2, CNTD1, CTH, DDX18, DNM1, DUS1L, DXO, ELMO2, EML1, EVPLL, FADS2, GC, GGPS1, GJC2, GMPPB, H1-7, HCAR1, HPSE, HTRA2, IGSF3, IP6K1, MAN2B1, MED17, MGAT3, MYO1E, NDUFV1, NEURL2, NUDT10, PCDH8, PLEKHA5, RPL22, RRP7A, SFRP4, TBC1D10A, TXNRD1, URGCP, VARS1, ZBTB8A, ZNF599, ZNF697
Column: pone.0296029.s013.xlsx-Mitosis_Mutation-Unnamed_1

Genes (36): ACSL4, ALAD, ATP1B3, ATP6V0A2, BCL2, CAD, CBFB, CCND3, CEP55, CMIP, DENND4A, EBF1, FAR1, GFI1, IRF4, MBNL1, MCL1, MEF2C, MEF2D, MTHFD1, NFKB1, NFKB2, NMNAT1, NSMCE1, NUBP2, PAX5, PBX2, PEX7, PIM2, PPA2, PPCDC, RUNX1, SPI1, TSC1, VPS45, ZEB2
Column: pone.0296029.s013.xlsx-Other_CRISPR-Unnamed_1

Genes (7): ARHGEF7, LEMD2, NCKAP1, PARD6B, PAX8, PRP4K, TUBB4B
Column: pone.0296029.s013.xlsx-Other_CRISPR-Unnamed_10

Genes (24): ADM5, BCL9, C6orf62, CASP8, CLTA, DLL4, DNMT1, DRC5, DZIP3, FAM174C, FANCA, FZD6, GALK1, GGPS1, GRAMD1A, HEXIM1, INTS6, NUDT10, SLC22A16, SLC35F6, TSSK3, URGCP, ZC3HAV1L, ZNF385A
Column: pone.0296029.s013.xlsx-Other_Mutation-Unnamed_1

Genes (17): ACSL4, ALAD, ALAS1, ARHGAP45, ATP6V0A2, CBFB, CMIP, FAR1, MBNL1, MCL1, MEF2C, MEF2D, NMNAT1, NUBP2, PEX7, PPCDC, RUNX1
Column: pone.0296029.s013.xlsx-Other_Kinases_CRISPR-Unnamed_1

Genes (6): DCTN1, FOXA1, IGF2, KLF5, MAN2C1, TUBB4B
Column: pone.0296029.s013.xlsx-Other_Kinases_CRISPR-Unnamed_10

Genes (7): ANKRD39, BCL2, CNKSR3, KRT4, RASGRF1, ZNF385A, ZPBP
Column: pone.0296029.s013.xlsx-Other_Kinases_Mutation-Unnamed_1

Genes (9): ADCK2, BTBD18, CFDP1, CPNE2, DDX21, EXOSC9, GBP7, MTHFD2, VPS35L
Column: pone.0296029.s013.xlsx-Other_Kinases_Mutation-Unnamed_11

Genes (17): ACSL4, AK2, ARHGAP45, CACYBP, CBX2, CD79B, CNOT11, CORO1A, DHX29, DOT1L, FAR1, IRF4, IRS1, MEF2C, NPRL2, PEX7, WSB1
Column: pone.0296029.s013.xlsx-Protein_Stability_CRISPR-Unnamed_1

Genes (6): ARRB1, ASPHD1, CNN1, FAM186B, FGF11, RBBP8
Column: pone.0296029.s013.xlsx-Protein_Stability_CRISPR-Unnamed_11

Genes (43): ACTRT3, ANKRD9, AP1G2, ATRIP, B3GALT6, CCR3, CDC34, CENPQ, CES3, CIDEA, CKAP2, COL10A1, CPSF4, CTRC, CTSA, CTSB, DCAF7, DEF8, DPP3, EFCAB7, EIF4E2, EML2, ENPP3, EVC, FADS2, FBXW12, FGF9, GALK1, GPAT2, INTS6, KLHL18, LRRC9, MYOZ3, NRF1, OVGP1, PRB3, PRTN3, RCCD1, SEH1L, SLC25A6, TAFA2, ZFP37, ZNF140
Column: pone.0296029.s013.xlsx-Protein_Stability_Mutation-Unnamed_1

Genes (25): ATP6V0A2, BCL2, BCL2L2, CAD, CCND2, CEP55, DUOXA1, EBF1, EP300, FAR1, GFI1, GOLGA7, IGF2BP1, IRF4, LDB1, MCL1, MEF2C, NMNAT1, NPRL2, POU2F1, RUNX1, SPI1, THAP3, TSC1, VPS45
Column: pone.0296029.s013.xlsx-Unclassified_CRISPR-Unnamed_1

Genes (16): ARHGEF7, BAZ2A, C19orf53, CRKL, DKC1, EAF1, EIF2S3, EYA3, FERMT2, GTF2F1, HROB, KLF5, LEMD2, NCKAP1, RNF214, TUBB4B
Column: pone.0296029.s013.xlsx-Unclassified_CRISPR-Unnamed_10

Genes (21): BLTP3A, CBFA2T3, CHCT1, CNOT6L, DOCK3, DUSP1, FIP1L1, FSTL1, FUS, GRIN1, MAGEB5, MAP3K5, NT5M, PAICS, PCDHA10, PCDHB6, PLEKHG5, RAPGEF2, RB1, SNRNP200, TCEA3
Column: pone.0296029.s013.xlsx-Unclassified_Mutation-Unnamed_1

Genes (5): COX4I1, PEX5L, RPL10L, TSPAN15, ZNF699
Column: pone.0296029.s013.xlsx-Unclassified_Mutation-Unnamed_10

Genes (35): ACSL4, AGFG1, ARFRP1, ARID4A, ATP6V0A2, BCL2, CAD, CBFB, CD79B, CEP55, CMIP, COA7, EBF1, EEFSEC, EP300, FAR1, FPGS, GET3, GFI1, GPX4, LDB1, MCL1, MEF2C, MYB, NMNAT1, NPRL2, PAX5, PEX7, PI4KB, PPCDC, RUNX1, THAP3, TSC1, TSC2, UBE2J2
Column: pone.0296029.s013.xlsx-WNT_CRISPR-Unnamed_1

Genes (8): ARHGEF7, B4GAT1, BRI3, CYP2U1, FOSL1, KLF5, KPNA7, TUBB4B
Column: pone.0296029.s013.xlsx-WNT_CRISPR-Unnamed_9

Genes (30): ALKBH8, BAP1, BCL7C, BTN3A3, C14orf93, CBFA2T3, CHST2, COPS3, CYP1B1, DHX8, FAM50A, FHDC1, FIP1L1, FMNL1, GOLGA8R, GRWD1, HNRNPM, IMPA2, KCNJ2, MFSD1, MPLKIP, MYL3, MYOZ3, NAP1L2, NSMF, OR52H1, PCDHB6, PSME3IP1, SCN2A, URGCP
Column: pone.0296029.s013.xlsx-WNT_Mutation-Unnamed_1

Genes (42): ACSL4, ALAD, ALAS1, ARHGAP45, ATP1B3, ATP6V0A2, ATXN2L, BCL2, CAD, CBFB, CCND3, CMIP, DENND4A, EBF1, EEFSEC, EIF4E2, FAR1, GCLC, GFI1, HHEX, HTRA2, ITPK1, LRP8, MBNL1, MCL1, MEF2C, MEF2D, MICU1, NMNAT1, PAX5, PEX7, PHIP, PIM2, POU2AF1, PPCDC, RUNX1, SPI1, STAT3, TCF3, TRMT61A, UROS, WSB1
Column: pone.0296029.s013.xlsx-Cell_cycle_CRISPR-Unnamed_1

Genes (40): ADM5, ARMC10, ARRDC1, BCL2, C14orf93, CD151, CDC37L1, CDC42EP2, CERS5, DLD, EGLN2, FAM174C, GALNT1, GTF2B, HOXA5, HPSE, KLF3, LHFPL3, LRWD1, MCM2, NDUFV1, NUDT10, PPM1B, PRDM12, PRR5L, PRSS53, PTPN1, RAD54L2, RCSD1, RHNO1, SEPHS2, SLC22A16, SLC38A2, SLC38A9, SNRNP200, SP6, TCF7L1, TLDC2, ZNF385A, ZNF649
Column: pone.0296029.s013.xlsx-Cell_cycle_Mutation-Unnamed_1

Genes (38): ACSL4, ATP6V0A2, BIRC2, CBFB, CCDC22, CCND2, CEP55, CHKA, CNTN2, DENND4A, EBF1, EEFSEC, EMC1, FAR1, GET3, GFI1, IRF4, ITPK1, KIAA2013, LIG3, LYL1, MBNL1, MCL1, MEF2C, MYB, MYBL2, NMNAT1, NMT1, NPRL2, NSMCE1, PDXK, RUNX1, TBCA, THAP3, TSC2, UROS, WSB1, ZWINT
Column: pone.0296029.s013.xlsx-Hormone_related_CRISPR-Unnamed_1

Genes (11): ACOX1, BAK1, CATSPERG, FERMT2, FREY1, GALNT6, ITGAV, KLF5, KLF6, NDE1, TUBB4B
Column: pone.0296029.s013.xlsx-Hormone_related_CRISPR-Unnamed_10

Genes (46): ABCA2, ABCD2, ADH1A, AGK, ALG11, ANKRD13B, AP1M2, APBB2, ARHGAP33, ARID4A, ARIH2, ARMC6, ASCC2, ASPHD1, BMP8A, C10orf120, CDON, CSPP1, CTH, DDHD2, DPEP1, ERMP1, FIP1L1, FMNL1, HNRNPM, ICAM4, IFNL3, PCDHAC2, POC1B, PTCH1, RTP2, RUNDC1, SACK1H, SLC36A2, SLC61A1, SNRNP200, TRIM67, TXNRD1, UBN1, USP7, WDR41, YTHDC2, ZAR1, ZBTB38, ZFP37, ZNF783
Column: pone.0296029.s013.xlsx-Hormone_related_Mutation-Unnamed_1

Paper: PMC10732413 (part 2 of 6)
